Source: Rummagene, which extracts columns of genes from supplementary tables. Genes are given as human symbols even where the study used another organism, and not in the table's order.

Genes (45): CCL17, IL33R, SOCS2, P2RY6, MMP1, PTGS1, CRLF2, IL13, FCER2, CCL26, CD1B, IL4, IL26, GZMB, IL32, CCL13, VDR, HDC, FCER1A, CISH, GPR171, CCR2, TNFRSF4, GGT5, ADAM19, IRF4, CD1C, HRH4, GATA2, RUNX3, CD209, MAOA, MAP2K6, IL9, NRG1, FLT3, TNFRSF10D, IL22, NFATC2, IL5, ALOX15, CD200R1, CD1A, SOCS1, CD207
Column: ECRJ-3-31324.nxml--Unnamed_1
Caption: genes correlating with lung function measurements (Table 3) and eosinophil cell counts and percentages (**Table 4**)  Correlations between the gene expression measurements from the 47 RNA signatures and eosinophils (cell counts and percentages)IL1RL1HRH4SOCS2GATA2CCL26CCL17CRLF2CD1AALOX15IL13VDRCD1BGGT5HDCADAM19CD209MAOAPTGS1

Genes (18): IL13, CD209, SOCS2, VDR, ALOX15, PTGS1, HDC, CD1A, GATA2, CD1B, CCL17, GGT5, CRLF2, MAOA, HRH4, ADAM19, CCL26, IL33R
Column: ECRJ-3-31324.nxml--Gene_symbol

Paper: PMC4947196
